Paper: PMC9048903
Source: Rummagene, which extracts columns of genes from supplementary tables. Genes are given as human symbols even where the study used another organism, and not in the table's order.

Column: Table_2.xlsx-mRNA-Unnamed_4
Caption: Click here for additional data file
Genes (20): CXCL11, TNNI2, GZMB, MSTN, CAMKV, NUGGC, MYH2, TNNT3, CXCL9, MYL11, SLN, MYH1, DNAAF1, FCRL1, CCL5, MYBPC2, JAKMIP2, ADM2, OXT, SHISAL2B

Column: Table_2.xlsx-DEGs-species_assciation-Table_S2i_Correlation_between_the_DEGs_and_differentially_enriched_species
Caption: Click here for additional data file
Genes (475): CYTIP, EVI2B, CD83, CRTAM, ANKRD22, GHSR, SLC9A7, HCN4, IL2RG, AGBL1, MYH1, SRGN, UBASH3B, CDC25B, GPSM3, MYO1G, FYB1, CDCA7, CXCL9, TTYH2, CSRNP3, CD6, TNNI2, TNFSF14, ALOX5, SEMA4A, CTSW, FGD2, CNTN4, GM2A, ZNF683, LOXL1, PHEX, ZBED8L, GIMAP5, SCTR, STYK1, MUC4, GPR176, CD274, CD28, GPR174, PRKAR2B, CYP1A1, CD74, KLHL6, TMEM114, TNNC2, SCIMP, SIT1, AOAH, GPR153, IQGAP2, CD244, MYBPC2, CTSS, CD4, TLR7, COXFA4L2, IFI30, ADM2, SFRP4, ZNF831, CHRDL2, CASS4, WDFY4, PIK3R5, CENPE, EVI2A, HVCN1, DNAJB1, PVRIG, CYTH4, MCHR1, RASSF5, PPEF2, MYO1F, RNASE6, SMTNL2, CSF1R, CCDC88C, ALDH1A3, RNASE13, CD79B, IRF8, PARVG, OSR1, TBX21, GPR171, C2, ATP2A1, PRKCB, PFKFB4, DKK1, SLC45A3, C1QC, SH3RF2, LTC4S, CD27, CCR5, MATK, CCR8, DENND1C, KCNA3, MYH2, CD300A, SEPTIN1, IKZF3, LEF1, PTPN7, CD1D, OPTC, NUGGC, ZAP70, LCP2, CLEC4A, CD86, NAIP, GOLGA7B, SRGAP3, TYROBP, ARHGDIG, CD53, ARHGEF4, ACP5, STMND1, IKBKE, HEBP2, SLC4A1, IGSF9, CD48, SLPI, KLRK1, CCR1, SUSD3, IKZF1, BATF3, FAM43B, CSF2RB, MKRN2OS, SIX2, ARFGEF3, SYK, CTSO, LANCL3, NOD2, ZMYND15, OXT, KASH5, JPH4, CCL5, ALOX5AP, FASLG, TBC1D10C, SMIM32, IL12RB1, CXCL11, NPTX1, GIMAP7, TRPM2, NKG7, LCP1, RGS1, NHS, MAB21L2, DNASE1L3, VSIG4, MRC1, H2AC19, CXCL16, KIR2DL5A, IL7R, NCR3, LAPTM5, SLC37A1, LDB2, CXCR3, DNAI1, SLAMF1, DGAT2L6, KIF21B, LCK, LTBP1, C3AR1, NCKAP1L, PRF1, PLCD4, SIRPB1, SPN, CLCF1, FCRL1, MYOZ3, RAVER2, RAD54B, VSTM1, PKIB, TRAT1, RASAL3, ARSI, UNC93B1, TFEC, ASPM, MARCHF1, REL, SAMSN1, UBASH3A, HDAC9, DOCK2, FCHO1, ITGAL, ADAM8, SASH3, ITGB2, GNA15, ARHGAP30, ARHGAP42, CD7, SLC38A11, IL21R, SELPLG, CD84, MYBPC3, LDLRAD4, ADA2, MFAP4, TPM1, MAFB, SYT1, SAMD3, PTPRC, PTPRJ, LY75, TCP11, TBXAS1, OSCAR, PLTP, SV2A, MKI67, DOCK8, CD22, SYT6, PLPPR2, MEGF6, CD69, TIPE2, TNNT3, TOX, ARG2, CXCR6, SLAMF7, CLEC4E, KIF5C, TPPP2, LEAP2, IPCEF1, CD8B, GDA, KLRD1, ASB4, ARSH, KCNK13, PIP5K1B, NPR3, LIPA, SLN, CCDC159, FOLR2, LRRC46, STK32A, ITGAM, ABCG2, IFNLR1, RGS16, BLK, PRAM1, LHFPL4, NCF4, ARL4D, CAMKV, DYRK3, RBM47, TMEFF2, PDLIM3, MYL11, PRRT4, MSR1, ITGA4, CCDC89, CLEC12A, SPAG17, CORO1A, DAPP1, CD96, INPP5D, TMEM156, FCRL5, TRIM14, FLT3, TPSB2, VSTM2L, RPGRIP1, LAT, CARMIL2, HTR2A, EFEMP1, NLRP1, IL33R, ARHGAP15, FBN1, C1QB, TPD52L1, SH2D1B, CLEC7A, ARHGAP45, PREX2, ALDOC, ITGAD, MSS51, IL12A, FCGR1A, RAB37, NLRC3, AFMID, SSX2IP, RAC2, LAMP3, ST18, RAB27B, PPFIA2, EPB41L3, DEF6, CD247, RASD1, FCER1A, NCAPH, MFSD6L, STMN2, VAV1, CLEC9A, UNC5C, SAP25, RINL, IL27, PLD4, LAT2, FAM163B, KIR2DS1, PSMB8, UBD, ZNF365, COL8A1, DOK2, CCL27, BCL2L14, AVP, RGS11, METTL21C, BIN2, SLAMF8, CPEB1, SCN2B, TTR, PLXNC1, ADCY7, CD101, CD14, NCR1, MSTN, ITK, C3, NIBAN3, CENPF, NLRC4, DNAAF1, MCOLN2, ALCAM, IDO1, SH2D2A, TTK, IL2RB, MYL1, COL4A4, TBXA2R, BDKRB2, CD5L, SMIM10, TCF7, CYP2S1, ANGPT1, C6orf52, CD8A, LY9, CFD, GPR65, SHTN1, DIPK1C, SPOCK2, ARAP2, LPAR3, ABTB3, SLC9A9, CORO2A, IL10RA, LGALS3BP, CHST11, GALNT3, CD3E, BRINP3, ADGRG5, WNT5B, SLC22A4, HACD4, COL4A3, GNLY, GIMAP8, CIART, NLRP3, LPIN1, SCAI, NCF1, P2RY12, CD2, LYZ, FNBP1, SCML4, SH3BP1, CX3CR1, JAML, BTK, CD3D, PSMB9, NTRK3, IFI27L2, FREM2, CD5, LRRN1, GIMAP4, TMEM233, SLC15A3, CXCR4, ZC3H12D, GBP2, ADAMTS6, SLAMF6, TRIM55, PTAFR, ARRDC4, FCGR3A, ARHGAP9, LRRC36, SPTA1, DMGDH, AFF3, ITGB7, CCR4, PRG4, PLCB2, F13A1, THSD7A, RGS7, CARD9, C1QA, DDIT4L, WAS, SGTB, IL1RAP, OMG, ACTN3, STEAP4, MAP4K1, ABRACL, IL2RA, FCER2, CD3G, TMEM35A
